Paper: PMC7780804
Source: Rummagene, which extracts columns of genes from supplementary tables. Genes are given as human symbols even where the study used another organism, and not in the table's order.

Column: SCT3-10-98-s001.docx-0-Patient
Caption: normal fetuses without CDH (n = 2) at 18 to 24 weeks gestation (Table **S1**)  Appendix S1. Supporting Information  Click here for additional data file
Genes (6): CDH5, CDH3, CDH6, CDH2, CDH1, CDH4

Column: SCT3-10-98-s001.docx-1-AARD
Caption: normal fetuses without CDH (n = 2) at 18 to 24 weeks gestation (Table **S1**)  Appendix S1. Supporting Information  Click here for additional data file
Genes (52): CCN2, RAB3A, DICER1, TIMELESS, ZIC3, FGF18, FSTL3, RIDA, SHH, ADAMTS2, WNT2, FBXW7, STRA6, DNAAF1, CCDC40, GLI1, DHCR7, VEGFA, PPP1CA, PDPN, HMGCS2, LOX, FOXF1, HEG1, HES1, CRISPLD2, SPARC, RBP4, EIF4EBP1, LAMA5, PROX1, WNT7B, NOTCH1, HSD11B1, TBX5, CHI3L1, GLI2, EPAS1, CP, AGER, ACVR2B, SIM2, MMP14, JMJD6, GPC3, TBX4, ITGA3, PTN, FGF1, FGFR2, GLI3, SREBF1

Column: SCT3-10-98-s001.docx-2-ABI3BP
Caption: normal fetuses without CDH (n = 2) at 18 to 24 weeks gestation (Table **S1**)  Appendix S1. Supporting Information  Click here for additional data file
Genes (136): EMILIN3, PRTN3, TGFB2, CRIP2, LPL, THBS4, SERPINE1, ADAM11, HMCN1, ADAMTS4, SERPINF1, LTBP1, LGALS3BP, ZP3, MGP, TGFB1I1, ADAMTS3, FGF10, ECM1, HTRA1, SERPINE2, PRELP, LTBP2, LTBP3, CILP, EGFL7, COL15A1, AMELY, CLU, COL6A1, RARRES2, SLPI, WNT2, CDON, COL4A1, FRAS1, LGALS3, COL21A1, TNC, TIMP3, COL6A3, COL5A2, COL18A1, PXDN, LAMC1, FN1, COL26A1, HAPLN1, COMP, LAMB2, ADAMTS20, CTSD, COL6A2, FGFR2, LAMA5, CFP, ADAMTS9, PCSK6, EMILIN1, COL12A1, ADAMTS8, SFRP1, COCH, TGFBI, ASPN, FMOD, THBS1, LOXL1, TGFB3, EFEMP1, COL1A2, SOD3, SSC5D, DCN, POSTN, FREM3, PLSCR1, MMP14, ILK, MFGE8, FBN1, IGFBP7, COL3A1, FBN2, SPON1, NDNF, LAMA2, SPOCK3, NID1, AGRN, COL14A1, ACAN, MMP15, LMCD1, COL2A1, FBLN1, MATN2, COL8A1, APOE, PRSS2, CCN1, ADAMTS12, LTBP4, LAMA4, BMP7, CPXM2, COL8A2, HSPG2, OGN, FBN3, LGALS1, BGN, ADAMTS10, FGFBP3, SBSPON, DPT, KRT1, COL5A1, MFAP4, LUM, MMP27, PCOLCE, B4GALT7, LAMA1, TINAGL1, EMILIN2, LAMB1, COL1A1, NID2, COL7A1, FBLN5, TNXB, FBLN2, SFRP2, F3, COL4A2

Column: SCT3-10-98-s001.docx-4-AQP5
Caption: normal fetuses without CDH (n = 2) at 18 to 24 weeks gestation (Table **S1**)  Appendix S1. Supporting Information  Click here for additional data file
Genes (14): NANOG, SFTPB, SOX17, PAX8, SOX9, FOXA2, POU5F1, PDPN, HOPX, SFTPC, NKX2-1, VIM, SOX2, GAPDH
